Gene lists read by software from the paper's tables and supplementary files (Rummagene). Names were converted to human gene symbols, whatever the organism studied; row order is not kept.

Genes (142): AACS, ABCC1, ACACB, ACP6, AFG3L2, AHNAK, AKAP7, AMMECR1L, ANKS1B, ARHGAP23, ARHGAP6, ARVCF, ASL, ATP13A1, ATP2B1, BAZ1A, BCL2L2-PABPN1, BCLAF1, BEND3, BLTP3A, BRAF, BUD13, CALCOCO2, CARHSP1, CELF1, CHCHD10, CNN3, COPG1, CPNE1, CPT1A, CST3, CTBP2, CTNNA1, DBNL, DCAF17, DDR1, DEUP1, DHX30, DOCK10, DUSP3, EIF1, ERGIC1, FAM107B, FANCD2, FBLIM1, FBLN1, FLNB, FRMD3, FSTL1, FTO, GFPT1, GLS, GNG5, GPD1L, ICA1, IGF2BP2, INCENP, LARP4, LRRC61, MAP3K2, MAPDA, MAPKBP1, MCCC1, MFN2, MRAP2, MRPL58, MYO10, MYO1G, NAP1L1, NCAPH, NCOR2, NEMF, NES, NFIC, NHSL1, NOMO3, NUP188, OGFOD3, PATJ, PAX5, PCCA, PCNX1, PGS1, PHACTR1, PHKG1, PHTF1, PIP5K1C, PLEKHM2, PPP3CC, PRDM5, PRKCA, PRKCB, PRRG1, PTGR1, RABGGTA, RABL2B, RALGPS2, RANBP17, RBM27, RBPJ, RFX3, RNF10, RPL13A, RRM2B, SANBR, SDC2, SEC23A, SEMA4G, SERPINE2, SHPK, SIN3A, SIRT6, SLC20A2, SLC30A7, SLC39A6, SMURF2, SMYD3, SND1, SNX4, STON2, TAF1D, TAF4, TECPR2, TEP1, TFCP2, TGFBR3, TIAM2, TMEM230, TMX4, TPM4, TRNAU1AP, UBE2F, UBQLN4, USHBP1, USP13, USP44, VPS13B, WARS2, WDR41, YPEL2, ZBTB49, ZC3H6
Column: 13048_2022_1014_MOESM1_ESM.xlsx-up_3D_vs_Adherent_cells-Unnamed_14
Caption: significantly downregulated in ovarian CSCs compared with the monolayer cells (fold change > 1.5) (**Supplementary material**)  Additional file 1

Genes (49): AGGF1, ALDH3A2, ALG8, ARSG, ATE1, ATP9A, ATXN7L1, BCL7A, CASP8AP2, CCDC125, CCNB1IP1, CEP57, CSNK1G1, CSPP1, EIF3B, EIF4G3, EPB41, EPHA3, FAM53B, FANCI, INTS2, INTS6L, INTU, KANSL1, MAP3K5, NAA25, NADK2, NR3C2, NRF1, NSD1, NSD2, NUP107, PAIP2, PCNX2, PHIP, POC5, RALGAPA1, RNF169, SATB2, SEC22A, SFMBT2, SLC37A3, TBC1D14, TRAP1, TRMT61B, TUBA1C, UBE3D, ZMYND11, ZNF362
Column: 13048_2022_1014_MOESM1_ESM.xlsx-down_3D_vs_Adherent_cells-Unnamed_14
Caption: significantly downregulated in ovarian CSCs compared with the monolayer cells (fold change > 1.5) (**Supplementary material**)  Additional file 1

Paper: PMC9382745 (part 3 of 3)
